Gene lists read by software from the paper's tables and supplementary files (Rummagene). Names were converted to human gene symbols, whatever the organism studied; row order is not kept.

Genes (203): APBB1IP, STIM1, MAPK14, GP1BB, ITGB3, MYLK4, PLA2G4A, C1S, PPP1CC, PLA2G4E, P2RY1, PROS1, ITGA2B, PRKCZ, CR1, AKT1, CFHR4, C4B, SYK, CFHR3, F3, SERPINA1, SNAP23, PRKACA, CFB, PIK3R5, GNAI3, TLN2, C5, C8G, CFD, VASP, TBXA2R, MYLK, ADCY9, BDKRB2, NOS3, F9, F5, PLAT, SERPINE1, GNAI2, F8, MAPK11, PTGS1, ITPR1, F2RL2, F13A1, PLA2G4D, ARHGEF12, ARHGAP35, MYLK2, C9, PIK3R2, COL1A2, F12, CFHR5, ITGA2, TFPI, PIK3R6, FGA, PRKCI, GUCY1A1, GP1BA, F2RL3, RASGRP1, PLA2G4C, PLCB4, C1QC, ITGAM, C8B, C1QA, C1QB, C6, MYL12A, PLA2G4B, PRKG2, PIK3R1, BDKRB1, ADCY2, ITGB2, FYN, PRKACG, MAPK13, MYL12B, ADCY5, F2R, SERPINB2, ADCY4, PPP1R12A, ITGB1, SERPINF2, COL1A1, GP9, ADCY8, C7, PRKG1, PIK3R3, MAPK1, TBXAS1, GP5, ITPR2, RASGRP2, KNG1, ADCY6, F7, ARHGEF1, CD46, PTGIR, PIK3CG, PLCB1, VSIG4, GNAI1, PLAUR, CFI, CFHR2, COL3A1, ACTG1, SERPING1, C3, F2, GNAS, P2RX1, AKT3, A2M, CFHR1, FCGR2A, PLAU, PRKACB, SERPIND1, F13B, VAMP8, BTK, C5AR1, F11, SERPINE2, ADCY7, PLCB3, PIK3CA, KLKB1, C4A, ORAI1, GP6, MBL2, PROC, FGB, C4BPA, CD55, PROCR, FCER1G, FERMT3, GNA13, GUCY1A2, ITPR3, C2, FGG, ACTB, CFH, C4BPB, THBD, P2RY12, ROCK2, CLU, PLG, ADCY1, PLCB2, C3AR1, RHOA, MAPK3, PPP1CA, CR1L, CPB2, ROCK1, CD59, VTN, LCP2, MYLK3, SERPINC1, MASP1, PPP1CB, ADCY3, C8A, GUCY1B1, C1R, PIK3CB, ITGAX, JMJD7-PLA2G4B, LYN, SERPINA5, MASP2, PLA2G4F, SRC, AKT2, TLN1, PIK3CD, GNAQ, CR2, RAP1B, PLCG2, F10, VWF, MAPK12, RAP1A
Column: Table1.xlsx-Supplementary_Table_1-Gene_names

Genes (1022): PRR23D1, ANKRD37, ATG9B, LLGL1, PTGER2, EDN2, BAAT, NFKBIZ, RAPGEFL1, CYP1B1, TBC1D3L, PI16, PDYN, CEACAM6, ERO1A, ALOX12B, CAPN8, TINCR, LGALS7B, PMEPA1, CYP4F22, CPQ, LCE2D, NUDT6, QRFPR, C6orf132, TMCC3, GSTA4, NLRX1, RBM11, LYLDT1, MYCN, CDHR1, ITGBL1, CARD6, ST6GAL2, PRKAA2, SERPINB13, PLA2G4F, ELOA2, SPINK7, PTHLH, PCDH8, COMP, PGM2, SYNPO2, ELN, KRT34, FAM171B, SACK1G, RASGEF1C, FA2H, KIAA1549, CDK5R1, GRHL1, MUC15, RAB9B, SACK1B, RAB25, TMPRSS11F, EZR, ARHGAP27, GAREM2, TMEM200A, BARHL2, KRT75, C1orf116, KCNT2, PTX3, PSD, SPRR3, CSTB, TRIM51G, SOX14, RBPMS2, ELMO3, HPCA, CLIC3, CES4A, CYP2C9, TMEM171, TRIM7, SLC13A5, CPA4, TMEM231, KRT79, CILP2, MPO, CBLC, NEXN, PNMA3, KRT6C, FST, WFDC1, DUOXA1, C4A, KIF5C, ADGRG2, GPR45, PDLIM3, RIPK3, SHOC1, PRLR, A2ML1, IZUMO4, TRPC1, DNASE1L3, SPEF2, MSLN, PNLIPRP3, FAM229B, OVOL1, STMN2, TMPRSS13, APOBEC1, ITPKC, TM4SF19, IL1A, MMP3, SULT1B1, DMKN, SERPINB8, ARHGEF4, FUT3, DSC2, KRT13, RNF39, TIPE3, TNFSF18, BCO2, KLF5, ACOT11, KCNA2, TM7SF2, DSP, TGM1, KRT10, MREG, B4GALT6, TMEM45B, ANKRD22, SPINK1, BMP2, DUSP14, ALOXE3, ANKRD7, KLK14, RLN2, AKR1C4, RETREG1, TEX9, CST2, KRT14, P2RY12, CCL22, ACRBP, BNIPL, GAP43, FOXL1, SLC10A6, LYPD3, TTC39A, EHF, LYPD6, TAS2R46, ZBED2, TCN1, CYP3A5, WFDC2, HOXA13, BMP5, CASQ2, PCSK9, GSDMA, CASP4, S100P, SYCP2L, IGFL2, CSTA, PEG10, TMEFF2, RAB38, TMEM154, MNMIP1, ATP2C2, ZBTB10, LRRC8A, CRCT1, CDKN1A, IL1B, S100A7, SPACA4, CLTB, FAM25A, CDCP1, SPINK5, AADACL2, GRHL3, FBXO43, FHOD3, FLRT3, ANXA9, ASPG, HCAR2, FAM3D, TSPAN10, FOLR3, IFI27, OR2M3, SLC28A3, BLNK, IFNE, IL36RN, KLF4, MLIP, RHBDL3, OR52H1, LYPD5, PCDHAC1, ADAM9, GLYATL1, TMEM253, S100A2, LINGO4, PPARD, EPHX3, CDA, PIGR, PRSS27, TMC5, ELOVL7, ADM, CHGB, DEFB4A, MBOAT2, PPL, LIG4, TSKS, SPRR2A, APOBEC3A, OASL, SPRR2D, CDH1, PPP1R9A, ALDH3A2, SERPINB10, ITGB1BP2, MAB21L3, XKRX, RPL3L, OSTF1, PKP1, GSC, SLC6A20, SPRR2G, FOS, SLC15A2, CA12, DUOX2, IL1RN, RBP4, ZNF449, C11orf91, CFAP251, ROPN1B, POU3F1, ADGRF4, KIF5A, B3GNT3, HBEGF, HYAL1, IL20RB, SLC5A1, PCDH20, SCN7A, ESX1, SIAH3, KRT6B, PLA2G4D, XAGE1A, ANXA8L1, BDKRB2, MYBPC1, CKMT1B, SPRR2E, COL8A1, CHST10, NOD2, TMPRSS2, ISX, C16orf89, ROPN1, DUSP22, SLCO1B3, RPTN, FPR2, CLDN17, CNKSR1, KRTDAP, CDSN, STYK1, ATP12A, CXCR1, CYP4F2, TAS2R19, SOST, BCL10, TUBA3C, USB1, TBX20, WFDC5, PRSS3, CCDC190, TIPARP, ME1, LHX5, GJB2, PLD2, EREG, C6orf58, GPR62, SLC6A14, PODNL1, SAMD9, SPRR1B, ABCA3, EPN3, B4GALNT3, PRRG4, PALMD, IMPA2, EPHA1, WDFY2, WNT7A, FGFBP1, TET1, REEP2, TMPRSS11A, SPOCK1, TMSB15B, ALDH3B2, TGM5, CHP2, EDN1, SLC12A7, TBC1D3I, SLC37A2, CD24, IL36B, MPZL2, GALNT6, DCD, ZNF853, TCHH, HSD17B1, RNF128, TMEM79, C8orf88, ECM1, SLC2A1, PHLDB3, STOX1, ZBTB12, EFNB3, TBC1D3G, CLDN1, ELF3, AMOT, PRR33, GPX2, USP2, DSG4, RGS9BP, ALDH3A1, EPHA7, CFAP91, SDCBP2, PLN, MORN5, CARD18, OTOP3, S100A7A, LCE3D, C6orf15, ATP8B2, NEFL, METRNL, SACK1A, CAPN14, SPRR1A, DSC1, UBL4B, CERS4, KCNA10, RHOV, HAMP, CRB3, PLK3, ANO3, GOLGA7B, BDKRB1, FOXC2, DIPK1C, CYP4F8, CSF2, GALE, KCNA7, TRIML1, TMPRSS11E, GFRA3, JMJD7, UCP3, PFKFB4, RNF222, VIP, SERPINB1, GJB6, BMAL2, GJB5, GPC1, PCDHAC2, KPRP, ELF5, EPHB3, DENND2C, VSTM2L, RIMKLA, TMEM265, MXRA5, ADAM22, ARL14, RGS20, ENPP6, ZNF114, ACSL1, SDR9C7, DLL3, FAM43A, PLA2G4E, TCHHL1, TNFRSF19, ZNF556, OAS1, RASAL1, CYB5R1, SCUBE3, FUT2, ZIC4, CHST2, IL37, SOWAHB, KRT24, SERPINB11, PNPLA1, DPY19L2, LPAR5, SP5, CEACAM3, GPRC5A, VCAM1, DHRS9, ARFGEF3, MAB21L4, CASP14, FRMPD2, LEF1, HEY1, GJB4, FOXE1, SFRP1, HS3ST1, TAS2R50, PCYT1B, NLRP7, CDC42BPG, P3H2, PRSS1, FETUB, ALKAL1, OSR1, TMEM238L, IL33R, TSPAN2, H2BW2, TIMP3, IL36A, PADI1, CDKL2, PGAM2, MTLN, VWDE, SMIM22, CLCA2, ADIRF, PRR9, RAET1G, CKMT1A, PCOLCE2, RABGGTA, RIMS1, C19orf33, ARFIP2, TENT5B, LTBP2, CYP4F12, DQX1, CXCL14, RAB19, PI3, MASP1, DEFB103B, PLIN5, F3, APOBEC3B, SV2B, KCNK10, IL18, SHISA2, LCE1C, S100A9, CLMB, DAPP1, ETV5, TRPV3, TACSTD2, PLA2G4B, GVQW3, DCUN1D3, SERPINB5, FGF11, RSPO3, GSTM3, ICA1L, SDR16C5, SERPINB3, CIMAP2, TNFSF9, AKR1B10, TRPM4, ATP13A4, LRP5, HSD11B2, SLC44A4, KLK8, ANXA1, GLTP, CXCL1, CSPG4, LCE2B, DNAH14, CPNE8, SLC52A3, ARHGEF37, APOD, LCE3E, CDS1, HMOX2, BRME1, ERICH2, NSG1, DCHS2, TTC9, ZFYVE26, DEFB4B, ACBD3, PCP4, RDH12, YOD1, RNF183, MPIG6B, MAGEA3, HEPHL1, ATP6V0A4, DUSP7, KRT17, EPS8L1, ALDH1B1, HOPX, ANXA3, LCN2, RBMY1J, MYB, NCCRP1, GAN, PRR23D2, COXFA4L2, SPATA22, RNASE7, NPTX2, HAND2, FOXL2NB, SNX31, BCO1, CFHR4, MMP17, CBR3, GDPD3, IL23A, TBX5, CSF3, OR4S1, CEACAM1, SLC39A2, C2CD4A, PDZK1IP1, HAL, LRRC3B, MIA, KCNA1, NKX6-1, CA2, NOTO, CD177, TRIM51, CYP4F11, ID1, C6orf141, LGI2, IER3, S100A3, UGT1A1, KLC3, FKBPL, LDHD, BNIP3, THBS4, HPSE, PRKAR2B, EPHA2, ENPP5, MEAK7, SNX33, SGSH, C4B, HERC6, SUSD4, SIX2, FAM110C, FCRLA, LY6G6C, AKR1B15, SHISA3, PPIF, GPR15LG, KCNH8, CXCR2, PGLYRP3, GDPD2, LGALSL, RIPPLY3, SPAG4, NDRG1, LGR5, AQP9, ST6GALNAC1, TTC22, ADH7, WSCD1, BOC, AP1M2, SUSD5, CWH43, TYRP1, SERPINB7, TOM1L2, EPYC, LYPD2, GPR87, UPK1B, MPDZ, KRTAP19-7, GAST, CNFN, GPR37, MALL, RHCG, SACK1C, ALS2CL, NKX3-2, RAMP1, PLCB4, CHI3L2, CIBAR2, LIPH, TMPRSS4, LAD1, ATP10B, KRTAP20-3, ELOVL4, TAS2R20, VNN1, ABI3BP, FBXW10, LRRC1, EVA1B, UPP1, TDRD12, P2RY1, COXFA4L3, AHNAK2, KLK5, SLC46A2, CNTN2, KRT5, SCRG1, LRRC8E, TGM3, MAF, SMAD9, PROM2, MUCL1, SULT2B1, HTR2B, POF1B, GYS2, IGFL1, KLK1, CAMP, TRADD, RRAD, LEFTY2, GP9, NECAB2, KLK7, BSN, MMP27, HES2, ECEL1, FGF2, FOLH1, PAGE4, MCEMP1, CYP27C1, LCE3C, DMD, CERS3, SEMA3E, SERINC2, OR2I1, SLCO1B1, GALNT3, PITPNM3, STXBP6, CARTPT, PCSK5, XK, TNFSF4, SYNM, CTSV, LRRIQ1, TUFT1, OR10A6, DNAI2, GDA, BSPRY, SLPI, P2RX3, IGFBP6, FAXC, YIF1B, ABHD17B, KCNK7, SLC7A2, NMRK1, CEACAM5, GFOD1, ARHGAP32, TCAF2, PTGS2, KRT80, LONRF2, TRIM29, CLDN8, RANBP3L, AQP3, IL36G, BLID, NEU2, MAP1B, AIM2, KRT23, UBD, CLCA4, C1QTNF12, PAX8, UNC93A, IL17C, SPARCL1, SERPINA9, BARX2, BMP3, PTPRZ1, PLA2G4A, S100A16, P2RY2, DNAAF3, MAGEA6, IRX1, GXYLT2, DSC3, GABRA5, SLC26A9, KRT9, CLCN4, BPIFB1, ISL1, YES1, ONECUT1, TP53I3, CXXC4, ZMAT1, ALOX15B, CLDN7, KCNG2, NLRP10, BPIFB2, USP43, MOB3C, FBXW10B, LGI3, PHLDA2, DEFB103A, CAPN6, C7orf57, MGP, SERPINB2, ADGRF1, SOWAHC, CXCL17, GADD45A, TAS2R43, MAL2, RAET1E, CORO2B, TPPP3, MPV17L, STEAP4, KLK4, GPX6, DUOX1, RIC3, SMIM12, PPBP, LIN7B, ZNF431, SERPINB4, JAM3, CALB1, HMGB4, MSMB, LCE6A, ZC3H12A, SCEL, WNT4, STRIP2, SACK1E, PLCD1, TNNT2, SYCP2, S100A12, KLK9, ULBP2, CYP2C18, CNDP1, IVL, OGN, WNT7B, LY6K, MNS1, ARG1, SERPINB12, IL5RA, EVPLL, LCE3B, SLURP2, BEND5, CLEC18B, UGT3A2, MATN3, SLC9A3, OCLN, CXCL8, CALB2, FLG, FAM151A, OTOP1, DMRTA1, S100A14, DSG1, PSORS1C1, IL1R2, DYNLT2B, HSD17B2, KLK6, CCDC54, FBN2, CDHR3, CCL20, PXMP2, FNDC11, ASB5, INPP1, HDHD3, BCAS1, SOX15, SH2D4A, TNFRSF18, EPGN, KLK13, ACTN2, VSIG10L, CEACAM7, SPRR4, ATP5F1D, GPRC5D, AADAC, PPP1R3G, ABTB3, SPAM1, TAS2R10, COL22A1, GJB3, MAPK13, RHOD, FGFBP2, EPPK1, KCNK1, HCAR3, WNK3, AKR1C3, C14orf132, AKR1C2, PTGES, PGLYRP4, CST6, KCNK6, SYT13, NECAB1, DHRS1, ZNF185, FOSL1, PPP2R2C, CXCL2, WFDC12, LRRN1, FAM47E, KRT6A, GCNT3, MMP10, TMEM40, GPAT3, CLDN11, DSG3, RNF175, SMCO2, ADAMTS18, ADD2, PLA2G3, GNA15, KRT16, GRIN2D, SH3RF2, MYOCOS, MPP4, CYP4F3, PSAPL1, LYNX1-SLURP2, SCNN1A, DEFB1, CARD14, CYP2C19, RAB39B, KLK11, ARAP2, NAP1L3, PAK3, GK, ANKRD24, SLCO4A1, VSNL1, CRYBG2, EXPH5, JMJD7-PLA2G4B, SPINK6, CCDC172, DYNAP, STK33, COL9A3, PCDH18, SMYD1, INAVA, KPNA7, FABP5, CX3CL1, LIPM, B4GALNT4, STX3, AREG, DLX5, C15orf62, MUC16, ADRB2, LIPK, CILP, SQOR, MAB21L1, PIM1, CPEB4, KDM7A, CPEB2, SPRR2B, BNC1, GPR157, CYB5R2, SH3GL2, LEP, MPZL3, PYGO1, NDRG2, MMP1, NELL2, AKR1C1
Column: Table1.xlsx-Supplementary_Table_4-Gene

Genes (6): CILP, FAM151A, PTX3, IL5RA, CFHR4, SULT1B1
Column: Table1.xlsx-Supplementary_Table_5-Univariate_cox_analysis

Genes (774): KRTAP20-3, ALOX12B, KRT75, LRFN5, DEFB103B, CYS1, GPX2, SACK1G, AADACL2, KLK13, HGF, NME5, CARD14, PSD, CYP2C19, DEFB4B, GSDMA, NECAB1, HYAL1, AGTR1, SLC28A3, HTR2B, RAPGEFL1, FAM90A11, SERPINB7, SYCP2L, KCNJ8, HSD17B2, LCN2, INAVA, DHRS9, FAM43A, KPNA7, EPS8L1, SGCE, DNAI2, TYRP1, CRISPLD2, RANBP3L, HMCN1, B4GALNT3, PHLDB3, LRRTM1, CRYBG2, HCAR3, SULT1C4, PDGFC, LEFTY2, SYN1, SLC14A1, SPRR2E, VCAM1, RHOV, CXCL14, SERPINB11, PRSS27, FAM3D, CAMSAP3, RASSF2, HOOK1, CKMT1B, SDR16C5, CFI, SYNPO2, SPEF2, PRPH2, NOD2, PLA2G2A, CHST2, SLC52A3, IL36RN, ATG9B, ST6GAL2, SERPINB4, TMPRSS11A, PGLYRP4, PLA2G4D, F13A1, DACT3, LCE3C, EDN2, MSMB, RDH12, CBLC, LYPD2, TAS2R10, VCAN, SEMA3E, MORN5, S1PR3, ATP2C2, MXRA5, POF1B, ABCC9, RSPO3, S100A14, CBR3, SPRR4, IL36G, ALOX15B, GSC, STXBP6, ST6GALNAC1, LONRF2, ABCA8, CCNO, HES2, AKR1C4, PEG10, TMEM154, CYB5R2, LCE2B, KLK7, GALNT4, KCNA10, SCRG1, PLCB4, MUC15, KRT9, EDA2R, CDO1, SMYD1, GRPR, RGS16, BSPRY, BPIFB1, PTPRZ1, SGSH, GAST, PCDHAC2, DQX1, IL2RA, RHOJ, CDSN, FRMPD2, LAD1, SPINK6, C8orf88, CCN2, KCNA1, ASPG, MOB3C, FNDC1, GJB2, TRPM4, SHISA2, DUOX1, LYNX1-SLURP2, SPINK1, PLA2G4F, OR5H15, TMEM231, H2BW2, GDA, DDR2, FIBIN, ABI3BP, KRT14, HAND2, SERPINB13, HERC6, SERPINB2, REG1A, EVPLL, TM4SF19, AREG, MALL, AKR1B15, PDLIM3, TRIM7, SDR9C7, OMD, TRIM51G, DEFB4A, LRATD2, KRT34, FN1, OTOP3, FA2H, LMOD1, ANKRD1, CLIC3, ID1, LRRC3B, RASAL1, DAPP1, VSIG10L, BLID, MRAS, CD177, KCNG2, LCE3E, FADS6, TRIM51, CORO2B, SERPINA9, TMPRSS11E, C6orf141, IL1A, CNN1, C16orf89, MAP1A, APOD, MMP16, ZBTB10, TRIML1, PI16, CPQ, FBXL13, LY6G6C, GCNT3, SLC5A1, KRT6B, ST6GALNAC3, CALB2, ANXA6, ALDH3B2, PGLYRP3, SCG2, EPHA1, OR52H1, IL36A, KIAA0408, GDPD2, TMPRSS11F, ACOT11, COL8A1, KLK5, DSG3, GPRC5D, BHMT2, NEFL, SACK1E, FUT2, SHOC1, GRHL1, CASQ2, C4A, ATP8B2, USP43, TNFAIP6, DCSTAMP, SNTB1, ASPN, RNF39, LINGO4, TMEM200A, RBPMS2, TNFSF4, KIF5A, SPRR2B, ADIRF, PLA2G3, LIPK, LCE3B, KIF5C, TMPRSS4, ONECUT1, LYPD3, GPX6, B4GALT6, MATN3, C2CD4A, GJB3, TACSTD2, CLDN17, SH3RF2, MAB21L4, GABRA5, SACK1A, GFOD1, TNNT2, CYP1B1, NCCRP1, CYP2C8, ARHGEF37, MYL9, KRT23, SPRR2G, GAP43, RAET1E, TMEM45B, CPT1B, PRAC1, BNC1, CCDC172, TMC5, STMN2, RAB38, HTR2A, ANKRD24, OR10A6, NPTX2, C1orf116, CYP2C18, C19orf33, FAM151A, GJB5, CD200, EGF, C14orf132, DZIP1, NTS, XKRX, FKBP7, MGP, ACRBP, ARHGAP27, FAM110C, PAX3, KERA, TCF21, MAMDC2, CIMAP2, MEOX2, PKP1, POC1B-GALNT4, TCHH, CDH19, CST6, HAL, IL37, IL40, GJB4, CRCT1, PTX3, GPR15LG, ZCCHC24, SACK1B, IGF1, PLIN5, FABP5, HSPB6, DDIT4L, ALDH3A1, CAPN14, TMPRSS2, AHSG, KLF5, P2RX3, SCEL, TNNI3, IFNE, SFRP1, PGAM2, SERPINB3, TIMP1, COL25A1, BNIPL, TMEM47, NELL2, KRTAP19-7, DACT1, SLCO1B3, TNFSF9, CKMT1A, ASB5, PRELP, CLMP, DMD, HMGB4, GJB6, LCE2D, RNF150, ATP6V0A4, MPDZ, JAM2, BLNK, AOC3, AKR1C2, CYP2C9, IL1RN, ATP13A4, REEP2, PI3, ANXA9, GOLM1, MAP9, MPZL3, VIP, TGM3, SERPINB1, CERS4, CA12, STEAP2, SESTD1, PCDHAC1, ENPP2, AP1M2, SPACA4, GPR87, THBS4, TENT5B, ADGRG2, ANKRD22, PRSS1, KRT16, VSIG4, ARFIP2, CHP2, KCNMB4, RPL3L, BCO1, TSKS, TMEM40, LAMP3, ANXA8L1, RAB9B, CTHRC1, KRT24, KLK14, ELF3, PPL, C1QTNF12, ARHGEF4, HSD11B2, SFRP4, PLN, MSRB3, MLIP, ARG1, EPHA2, ZC3H12A, GP9, PLA2G4E, SLC15A2, AKR1C3, P2RY2, GLT1D1, UBL4B, TBX5, RARRES1, BARHL2, ISL1, GXYLT2, FOXC2, TCN1, SLITRK3, PSORS1C1, CLDN11, KPRP, RPTN, FGFBP1, CYP4F22, ADAMTS18, S100A9, HAMP, EPHX3, SHISA3, LCE1C, CRB3, DOK5, FOXF1, PCP4, PNPLA1, DSG1, ALDH1B1, PRSS3, NOTO, POPDC1, C6orf15, PADI1, CD24, SCN7A, DMKN, ALOXE3, CNGA1, LPAR5, ANGPTL1, FLG, BEND5, OSR1, DSG4, TEX101, S100A12, NAP1L3, C4B, SYNM, RIMS1, MUCL1, ULBP2, SFRP2, COXFA4L2, GAS1, LRRC17, HSD17B1, HBEGF, IL18, NEXN, RNF183, IL20RB, ANXA1, EHF, PPP1R9A, CDK5R1, RBM24, TTC9, NKX6-1, POLR3G, TIMP3, RFPL4AL1, LCE3D, MKX, APOBEC3A, SCNN1B, EPGN, PRLR, ADH7, IL17C, KLK9, MICU3, TGFB3, ADAM22, ZIC4, DLX5, SLURP2, CFHR4, NKX3-2, PRSS12, MS4A6A, SULT1B1, MMP27, EREG, COLEC12, CXCL17, KLRG2, PRR9, SGCG, TGM5, ADAMTS9, KRTDAP, PYGO1, RHCG, SPRR1A, GPR157, COL15A1, GEM, CLEC18B, CEACAM1, OASL, IL23A, KCNK7, SDCBP2, SLCO1B1, CFAP251, FOXE1, ARHGAP20, YOD1, RNF222, PIGR, OVOL1, F2RL2, P2RY1, SULT2B1, A2ML1, PNLIPRP3, NLRP10, RAB25, BMP3, CEACAM3, SH3GL2, P2RY12, DSC3, FRZB, CSTA, KLK8, CEACAM7, LIN7B, WSCD1, METRNL, LEP, COXFA4L3, KLC3, CNFN, FETUB, SACK1C, C11orf91, DSC1, DUOX2, PODN, DPY19L2, KRT17, ENPP6, STAR, COL22A1, SOWAHB, MASP1, TSPAN2, F3, DNASE1L3, CLDN1, SPRR2D, CARTPT, GASK1B, KRT80, GDPD3, BICDL1, S100P, SLN, SLC6A20, HEPHL1, PKD2, SUSD4, ACP3, RAMP1, HPCA, CA2, PTGER2, FAM43B, DEFB103A, SLPI, MAPK13, AKR1C1, TM7SF2, MAB21L3, KCNA7, DUOXA1, EVA1B, DEFB1, PPP2R2C, DCHS2, KLK4, ADGRF1, FZD1, MYOCOS, EPYC, FAM124A, PCDH20, AQP3, RNASE7, CWH43, DCD, FHL1, BRME1, IVL, ATP12A, ITGBL1, SPINK5, CLCA4, KLK1, LIPH, ZNF185, KCNK1, SPINK7, KLK11, KCNT2, SLC39A2, MOXD1, AXL, WNT7B, PDZK1IP1, AADAC, KLK6, TMEM238L, FAM25A, ATP10B, SOX15, C1QTNF3, LDHD, TSPAN10, NLRX1, SPARCL1, CDA, RUNDC3A, OR4S1, CFAP91, SQOR, KCNK10, EFEMP2, PXMP2, DHCR24, SLC10A6, LRRC8E, GPR85, NRN1, RGS9BP, CSTB, ACTG2, LIPM, PMEPA1, TINCR, CLDN7, TRPC1, CILP, CHMP4C, TMEM265, CGN, SUSD5, DENND2C, ECM1, S100A7A, IL36B, SERPINB12, SLC26A9, KCNK6, IMPA2, PLA2G4B, SBSPON, PCDH18, RNF128, LGI2, SLC2A1, GPR45, VSNL1, STYK1, SMAD9, UNC93A, TTC39A, SPRR2A, BAAT, SPRR1B, MYOT, EPPK1, LGALSL, ITGB1BP2, PLCD1, APOBEC1, CARD18, TMPRSS13, LGI3, SPRR3, ECRG4, TTC22, DSC2, OGN, HOPX, AKR1B10, FAM229B, UPP1, S100A7, XK, WFDC5, CDC42BPG, TIGD4, DCLK1, CYP2U1, CCDC80, TRPV3, MPZL2, ARAP2, ESX1, CLCA2, SCNN1A, SMTNL2, ADAMTS16, PRKAR2B, PDE1A, VEPH1, CLIP3, CERS3, KRT6A, SERPINB10, NRK, ENC1, WFDC12, CALB1, CASP14, TNS3, COMP, EPN3, GPR160, TGM1, RBP4, ASPA, CEACAM6, POU3F1, CDHR1, STK33, KRT6C, JAM3, ALKAL1, GALNT6, SLC6A14, SPAM1
Column: Table1.xlsx-Supplementary_Table_6-Gene

Paper: PMC12689953
